Paper: PMC5865671
Source: Rummagene, which extracts columns of genes from supplementary tables. Genes are given as human symbols even where the study used another organism, and not in the table's order.

Column: oncotarget-09-14306.nxml--Gene
Caption: Genomic anomalies (Table **1**)  Absence or presence of DNA alterations and SUVmax, N = 176 patientsTP53DNA RepairEGFRPAMMEKCYCLINWNTMYCFGF/FGFR
Genes (5): PAM, MAP2K7, MYC, EGFR, TP53
